Paper: PMC10199194
Gene lists read by software from the paper's tables and supplementary files (Rummagene). Names were converted to human gene symbols, whatever the organism studied; row order is not kept.

Column: mmc5.xlsx-Table_S1-Supplementary_Table_1_Univariate_Cox_analysis_of_survival_hazard_ratios_for_67_prognostic_related_transcription_factors
Caption: Multimedia component 5
Genes (68): ARID2 ARNT ATOH8 BBX BNC2 CLOCK CXXC4 EBF2 FOXC1 FOXC2 FOXH1 FOXL1 GABPA HIVEP1 HIVEP2 HOXA11 HOXA3 HOXC4 HOXD11 HOXD8 IRX6 KLF7 LHX8 MAFK MEF2A MEF2D MEOX2 MKX MYOD1 NCOA1 NFATC3 NFE2L1 NFIB NFIX NKX3-2 NPAS3 NR3C2 OSR1 OSR2 PRDM6 PRRX1 PURA SMAD9 SOX5 TCF12 TCF21 TEAD1 TEAD2 TEAD3 TEF TF TSHZ3 VEZF1 VSX2 ZBTB38 ZBTB41 ZFHX3 ZFHX4 ZFP1 ZFPM2 ZNF154 ZNF25 ZNF280D ZNF384 ZNF423 ZNF521 ZNF699 ZSCAN31

Column: mmc5.xlsx-Table_S2-Supplementary_Table_2_Information_of_ceRNA_regulatory_network_nodes; mmc5.xlsx-Table_S3-Unnamed_2
Caption: Multimedia component 5
Genes (231): ADISSP ADRM1 AK2 AKR1A1 ALDOA ALG3 APEX1 APRT ARF1 ARL2 ARL6IP1 ATP5F1B ATP5F1C ATP5F1E ATP5MC2 ATP5MC3 ATP6V0E1 ATP6V1F ATP6V1G1 AUP1 AURKAIP1 BCAS2 BEX3 BIRC5 BSG BTF3 C19orf53 C1QBP CAPG CCNA1 CCNB1 CCNE1 CCT3 CD59 CDC123 CDC20 CDC34 CDKN2A CFL1 CHCHD2 CHMP2A CIAO2A CIAO2B CIB1 CKB CLTA CNPY3 COA6 COPE COPZ1 COX14 COX5A COX7B COXFA4 CRABP2 CREB3 CSTB CYCS CYSTM1 DCTPP1 DNAJC8 DUSP23 DUT EBPL EIF1 EIF3K EIF3M EMD ERGIC3 FAU FKBP1A FOLR1 FTL GAPDH GGCT GHITM GNB2 GNG5 GOLGA7 H1-2 H2AX H2BC12 H4C3 HDGF HIGD1A HLA-B HMGA1 HMGB2 HMGN1 HSPA1A HSPA1B HSPBP1 IFI6 ILF2 JPT1 KPNA2 LAMTOR1 LAMTOR2 LAMTOR4 LAMTOR5 LMAN2 LSM10 LSM4 MDH2 MIX23 MLF2 MRPL12 MRPL20 MRPL21 MRPL3 MRPL47 MTHFD2 MUC1 NAA20 NACA NDUFC2 NHERF1 NME4 NOP10 NPM1 NTHL1 OTUB1 PA2G4 PAFAH1B3 PCBP2 PDZD11 PEBP1 PFN1 PHLDA2 PKM PMF1 PNRC1 POLD2 POLR2H POLR2L PPA1 PPIA PPIF PPIL1 PPP1CA PPP1CB PPP1R11 PRDX1 PRDX3 PRELID3B PSMB1 PSMB5 PTMS PTTG1 RAB1B RABAC1 RALY RAN RPL10 RPL12 RPL13 RPL14 RPL15 RPL18A RPL19 RPL21 RPL22 RPL27A RPL30 RPL31 RPL36A RPL5 RPL6 RPL9 RPLP0 RPLP1 RPLP2 RPS10 RPS12 RPS15A RPS2 RPS25 RPS26 RPS27 RPS28 RPS3A RPS4X RPS6 RPS9 RPSA SCAMP3 SDHD SERP1 SIGMAR1 SLC25A1 SLC25A39 SLC25A6 SLIRP SNCG SNRPA SNRPB2 SNRPC SNU13 SRM SSU72 STMN1 SUB1 SUMO1 SUMO2 SURF2 SYNGR2 TAGLN2 TIMM13 TIMM23 TIMM9 TMEM126A TPT1 TRAPPC1 TSPAN3 TUBA1C TUBB4B TXN2 UBB UBE2C UBE2M UBE2S UFC1 UQCC3 UQCRB UQCRFS1 UQCRQ UXT VAMP8 VPS28 YWHAE ZNRD2
